Paper: PMC5489434
Gene lists read by software from the paper's tables and supplementary files (Rummagene). Names were converted to human gene symbols, whatever the organism studied; row order is not kept.

Column: pjab-93-270.nxml--Data
Caption: of executing the DCG method in the environment described by Table 2 and Fig. **3**  Access frequencies of groupsM1D1D2D3D4D5D6D7D8D9D10
Genes (6): UBA7 MAB21L3 DIO3 CENPX ACKR2 DIO2
